Gene lists read by software from the paper's tables and supplementary files (Rummagene). Names were converted to human gene symbols, whatever the organism studied; row order is not kept.

Genes (9): FGFR1, HRAS, IDH1, NF1, RET, SDHB, SDHD, TMEM127, VHL
Column: Table_2.xlsx-Sheet1-Gene_refGene
Caption: The information of the 33 patients  Click here for additional data file

Genes (2277): AAGAB, AAK1, AARS1, AASS, AATF, ABCA1, ABCA10, ABCA3, ABCA5, ABCA6, ABCB1, ABCB4, ABCC1, ABCC4, ABCC5, ABCC9, ABCD3, ABHD17B, ABHD18, ABHD2, ABI2, ABL2, ABLIM1, ACACA, ACACB, ACADM, ACAP2, ACBD6, ACER2, ACSL3, ACSS3, ACTR3, ACTR6, ACVR2A, ACYP2, ADAM10, ADAM32, ADAMTS12, ADAMTS17, ADAMTS19, ADAMTS6, ADARB1, ADCY9, ADD3, ADGRB3, ADGRL2, ADGRL3, ADIPOR2, ADNP, ADPGK, AEBP2, AFAP1, AFDN, AFF1, AFF2, AFF4, AFG2A, AFG3L2, AFTPH, AGAP1, AGAP3, AGO2, AGTPBP1, AHI1, AHNAK, AK6, AKAP10, AKAP13, AKAP6, AKAP7, AKIRIN1, AKR1A1, AKT3, ALAS1, ALDH3A2, ALG8, ALMS1, AMBRA1, AMD1, AMFR, AMOT, AMOTL1, AMY2B, ANK2, ANK3, ANKAR, ANKDD1B, ANKH, ANKIB1, ANKLE2, ANKRA2, ANKRD12, ANKRD13C, ANKRD17, ANKRD26, ANKRD36C, ANKRD42, ANKRD46, ANKS1B, ANO1, ANO10, ANO2, ANO4, ANO5, AOPEP, AOX1, AP1G1, AP2A2, AP3B1, AP4S1, APBB2, APLF, APOOL, APP, APPBP2, APPL1, AQR, ARCN1, AREL1, ARFGEF1, ARFGEF2, ARFGEF3, ARHGAP10, ARHGAP12, ARHGAP17, ARHGAP18, ARHGAP26, ARHGAP28, ARHGAP29, ARHGAP32, ARHGAP44, ARHGAP5, ARHGEF12, ARHGEF19, ARHGEF26, ARHGEF28, ARHGEF3, ARHGEF7, ARID1A, ARID1B, ARID2, ARID4A, ARID4B, ARIH1, ARIH2, ARL13B, ARL8B, ARMC1, ARMC2, ARMC8, ARMH3, ASAP1, ASAP2, ASCC3, ASH1L, ASH2L, ASPHD1, ASTN2, ASXL1, ATAD2, ATAD2B, ATF1, ATF2, ATF6, ATF6B, ATG16L1, ATG2B, ATG4C, ATG5, ATG7, ATL2, ATM, ATOSA, ATP13A3, ATP2B4, ATP2C1, ATP5F1C, ATP6V0A1, ATP6V1H, ATP7A, ATP8A2, ATP8B1, ATP8B4, ATP9A, ATP9B, ATRNL1, ATRX, ATXN10, ATXN2, ATXN3, AUTS2, AXDND1, AZIN1, B3GLCT, B4GALT5, B4GALT6, BABAM2, BACE2, BACH1, BAG6, BANP, BARD1, BAZ1A, BAZ1B, BAZ2A, BBS9, BBX, BCAR3, BCAS3, BCLAF3, BCO2, BDP1, BEND6, BFAR, BICD1, BIN1, BIRC2, BIRC6, BMP1, BMP2K, BMPR1B, BMPR2, BNC2, BNIP2, BNIP3L, BOD1L1, BPTF, BRAF, BRAP, BRD10, BRF1, BRPF3, BRWD1, BRWD3, BTAF1, BTBD10, BTBD7, BTBD8, BTBD9, BUD23, C14orf39, C1GALT1, C2CD3, C2orf42, C3, C6orf136, C7, CA8, CABCOCO1, CACHD1, CACNA1D, CACNA2D1, CACNB2, CACTIN, CACUL1, CADM1, CADPS2, CALCOCO1, CALD1, CAMK1D, CAMK2D, CAMKMT, CAMLG, CAMSAP1, CAMSAP2, CAMTA1, CANX, CAPRIN1, CARF, CARHSP1, CARNMT1, CASK, CASP8AP2, CASP9, CATSPERT, CBFA2T2, CBFB, CBL, CBLB, CBX7, CC2D2B, CCAR1, CCDC102A, CCDC102B, CCDC125, CCDC126, CCDC134, CCDC14, CCDC146, CCDC148, CCDC149, CCDC191, CCDC47, CCDC66, CCDC7, CCDC88A, CCDC9, CCDC90B, CCDC91, CCNB1, CCNY, CCNYL1, CCSER1, CCSER2, CCT2, CCT3, CCT4, CD2AP, CDC14B, CDC27, CDC40, CDC42BPA, CDC42BPB, CDC73, CDH12, CDK13, CDK14, CDK17, CDK8, CDKAL1, CDR2, CDYL, CDYL2, CENPC, CENPS-CORT, CEP112, CEP126, CEP128, CEP162, CEP192, CEP290, CEP350, CEP57, CEP70, CEP85, CEP85L, CEP95, CEPT1, CES2, CFAP210, CFAP251, CFAP300, CFAP57, CFDP1, CFLAR, CGNL1, CHCHD6, CHD1, CHD1L, CHD2, CHD6, CHD7, CHD9, CHGA, CHGB, CHIC1, CHMP5, CHN1, CHPT1, CHST15, CHSY1, CIRBP, CIZ1, CKAP5, CLASP1, CLASP2, CLEC16A, CLIP1, CLIP2, CLIP3, CLIP4, CLK1, CLNS1A, CLOCK, CLPX, CMPK1, CMTM3, CNKSR2, CNOT1, CNOT11, CNOT2, CNOT6, CNOT6L, CNPY3, CNST, CNTLN, CNTN1, CNTN6, CNTRL, COA1, COBLL1, COG2, COG3, COG5, COMMD1, COMMD10, COP1, COPA, COPG1, COPZ2, COQ8B, CORO1C, COX5A, CPEB3, CPEB4, CPLANE1, CPNE1, CPNE3, CPNE8, CPSF2, CPSF6, CPT1A, CRAMP1, CRB1, CRBN, CREB3L1, CREB3L2, CREBBP, CREBL2, CREBRF, CREG1, CREM, CRIM1, CRK, CRKL, CRPPA, CRY2, CRYBG3, CSDE1, CSE1L, CSF2RA, CSGALNACT2, CSMD3, CSNK1E, CSNK1G3, CSPP1, CSRNP2, CSTF3, CTBP1, CTC1, CTCF, CTDP1, CTNNA1, CTNNBIP1, CTPS2, CTSZ, CUBN, CUL2, CUL3, CUL5, CUX1, CWC27, CWF19L2, CYB561, CYFIP2, CYLD, CYSTM1, DAB2, DACH1, DAGLB, DAP3, DBP, DCAF1, DCAF17, DCAF5, DCAF6, DCBLD2, DCLK2, DCP2, DCTN6, DCUN1D4, DDC, DDHD1, DDHD2, DDI2, DDX1, DDX17, DDX21, DDX3Y, DDX46, DDX50, DDX6, DEK, DENND1B, DENND4A, DENND4C, DENND5A, DENND5B, DENND6A, DEPTOR, DEUP1, DGKB, DGKD, DGKE, DGLUCY, DHCR24, DHDDS, DHPS, DHRS3, DHTKD1, DHX16, DHX29, DHX34, DICER1, DIDO1, DIP2B, DIP2C, DIPK2A, DIS3L2, DLAT, DLC1, DLG1, DLG2, DLG5, DMD, DMTF1, DMXL1, DMXL2, DNA2, DNAAF11, DNAAF5, DNAH14, DNAH5, DNAH6, DNAI4, DNAJA1, DNAJB12, DNAJC1, DNAJC16, DNAJC2, DNAJC3, DNAJC6, DNM1L, DNM2, DNM3, DOCK1, DOCK11, DOCK4, DOCK5, DOCK6, DOCK7, DOCK8, DOK5, DOP1B, DPF3, DPP10, DPP8, DPY19L1, DPYD, DPYSL2, DPYSL5, DRC1, DROSHA, DTWD1, DTWD2, DUSP16, DYM, DYNC1H1, DYNC1I1, DYNC1LI1, DYNC1LI2, DYNC2H1, DYNC2I1, DYNC2LI1, DYRK1A, DZIP3, ECE1, ECHDC3, ECSIT, EDC3, EDIL3, EEA1, EED, EEF1AKMT1, EEF2K, EEFSEC, EFCAB11, EFCAB13, EFR3A, EGFLAM, EGLN1, EGLN3, EHBP1, EHMT1, EI24, EIF2AK4, EIF3B, EIF3H, EIF3J, EIF3M, EIF4E3, EIF4G3, ELF1, ELF2, ELK4, ELMOD3, ELP3, EMB, EMC2, EML1, EML4, EML5, EML6, EMSY, ENGASE, ENOPH1, ENPEP, EOGT, EP300, EPB41, EPB41L2, EPB41L4A, EPB41L4B, EPB41L5, EPDR1, EPHB4, EPHX1, EPHX2, EPN2, EPS15, ERBB4, ERBIN, ERC1, ERCC6, ERCC6L2, ERGIC1, ERGIC2, ERI3, ERICH1, ERMARD, ERMP1, ERN1, ESCO1, ESYT2, ETFA, ETNK1, ETV5, EVC2, EVI5, EXOC5, EXOC6, EXOC6B, EXOSC1, EXTL3, EYA1, EYA3, EYS, EZH1, FAF1, FAIM2, FAM114A2, FAM117B, FAM120A, FAM120B, FAM135A, FAM13B, FAM169A, FAM171B, FAM185A, FAM193A, FAM193B, FAM216A, FAM228B, FANCL, FAR2, FARP1, FARP2, FARS2, FARSA, FASTKD1, FBLN1, FBRS, FBXL13, FBXL17, FBXL3, FBXL4, FBXL5, FBXO11, FBXO38, FBXO7, FBXO9, FBXW11, FBXW4, FBXW7, FCGBP, FCHO2, FCHSD2, FCSK, FDFT1, FDX1, FER, FGD4, FGD6, FGF12, FGF14, FGFR1, FGFR2, FGGY, FHIP2A, FHIT, FHOD3, FIG4, FIP1L1, FKBP3, FKBP5, FKBP8, FLVCR1, FLVCR2, FMN1, FMN2, FMNL2, FN1, FNBP4, FNDC3A, FNDC3B, FNIP1, FOCAD, FOXJ3, FOXK2, FOXN2, FOXP1, FRAS1, FRMD3, FRMD4A, FRY, FRYL, FSIP1, FTO, FUNDC1, FUT8, FXR1, G3BP1, GAB1, GABPB1, GABPB2, GABRB2, GABRG2, GABRG3, GALK2, GALNT13, GALNT18, GANAB, GAPVD1, GARNL3, GARRE1, GAS2, GAS7, GATAD2A, GATAD2B, GBF1, GCAT, GCH1, GCLC, GCLM, GCN1, GDAP2, GDI2, GFM2, GFPT1, GIGYF2, GIN1, GINM1, GKAP1, GLCCI1, GLE1, GLG1, GLI3, GLIS2, GLIS3, GLRX3, GLS, GML, GMPS, GNA14, GNAO1, GNAQ, GNB1, GNB4, GOLGA1, GOLGA4, GOLGA5, GOLM1, GOLM2, GOLPH3, GON4L, GORAB, GPAT4, GPATCH1, GPATCH2L, GPBP1, GPBP1L1, GPD1L, GPHN, GPLD1, GPN3, GPR158, GRAMD1B, GRAMD4, GRB10, GREB1L, GRHPR, GRIK2, GRIK5, GRIP1, GRK3, GRK4, GRM8, GSE1, GSK3B, GSPT1, GTF2F2, GTF3C2, GTF3C5, GUCY1A1, HABP4, HACE1, HADHB, HAGH, HAT1, HBP1, HBS1L, HCN1, HDAC11, HDAC9, HDGFL3, HEATR5B, HECTD1, HECTD2, HECTD4, HECW2, HELQ, HELZ, HERC1, HERC2, HERC4, HERPUD2, HFM1, HIBADH, HIF1A, HIVEP3, HLA-B, HLCS, HM13, HMBOX1, HMG20A, HMGCL, HMGCLL1, HMGCR, HMGCS1, HNRNPLL, HNRNPM, HOMER1, HOOK3, HP1BP3, HPRT1, HPS5, HSD17B4, HSDL2, HSPA4, HSPA4L, HSPA9, HTR4, HTT, HUWE1, HYCC1, HYCC2, IARS1, IBTK, ICA1, IDE, IFFO1, IFNGR2, IFNLR1, IFT38, IFT46, IFT74, IFT81, IGF1R, IGF2R, IKBKB, ILF2, ILKAP, ILRUN, IMMT, INO80, INPP5B, INTS2, INTS4, INTS6L, INTU, IPO11, IPO7, IPO9, IQCK, IQGAP1, IRAK3, ISOC1, ITCH, ITFG1, ITFG2, ITGA1, ITGA7, ITGA8, ITGAL, ITGBL1, ITM2B, ITPA, ITPR2, ITPRID2, ITSN1, ITSN2, JMJD1C, KANK2, KANK3, KANSL1, KANSL1L, KANSL2, KAT6A, KAT6B, KATNAL1, KATNAL2, KATNIP, KCNH5, KCNK2, KCNMA1, KCNN2, KCTD3, KDM1A, KDM1B, KDM2A, KDM3B, KDM4B, KDM4C, KDM5A, KDM5D, KDM7A, KDM8, KDSR, KHDC4, KHDRBS1, KHDRBS3, KIAA0319L, KIAA1217, KIAA1328, KIDINS220, KIF13A, KIF16B, KIF1B, KIF20B, KIF3A, KIFAP3, KLHDC10, KLHDC4, KLHL24, KLHL3, KLHL5, KLHL8, KMT2A, KMT2C, KMT2E, KMT5B, KPNA5, KPNB1, KRABD5, KREMEN1, KRIT1, KTN1, L3MBTL4, LACTB2, LAMA2, LAPTM4B, LARGE1, LARP1B, LARP4, LARP4B, LATS1, LCLAT1, LCOR, LCORL, LDB2, LDLR, LDLRAD3, LEPROTL1, LETMD1, LIFR, LIG3, LMBR1, LMBR1L, LMBRD1, LMO1, LMTK2, LNPEP, LONP1, LONP2, LPAR1, LPGAT1, LPIN1, LPP, LRBA, LRCH1, LRCH3, LRMDA, LRP11, LRP6, LRPPRC, LRRC40, LRRC4C, LRRC8C, LRRFIP2, LSM14A, LSM6, LUC7L3, LUZP2, LYST, LZIC, MACO1, MAD1L1, MAGED1, MAGI1, MAGI2, MALT1, MAN1A2, MAN2A1, MANBA, MAP2K1, MAP2K4, MAP3K1, MAP3K13, MAP3K15, MAP3K21, MAP3K4, MAP3K5, MAP4K3, MAP7, MAP7D1, MAP7D3, MAPDA, MAPK1, MAPK10, MAPK6, MAPK8, MAPK9, MAPKAP1, MAPRE2, MARK3, MARK4, MAST4, MAT2A, MBD2, MBNL1, MBNL3, MBOAT2, MBTD1, MCCC1, MCCC2, MCF2L2, MCM3AP, MCOLN3, MCTP2, MCU, MDM2, MDN1, ME1, ME2, MED1, MED12L, MED13, MED13L, MED23, MED30, MED4, MEF2A, MEF2D, MERTK, MESD, METAP2, METTL15, METTL25, METTL3, METTL6, METTL8, MFN1, MFN2, MFSD8, MGA, MGAT5, MGST2, MIA2, MIB1, MICU1, MICU3, MID2, MIER1, MIGA1, MIMS1, MINAR1, MINDY3, MIOS, MIPOL1, MKLN1, MLLT10, MLYCD, MMD, MNAT1, MNT, MOB1A, MON2, MORC3, MORN2, MPDZ, MPHOSPH9, MPP1, MRAP2, MRE11, MRPL2, MRPL22, MRPL47, MRPS35, MRRF, MRS2, MRTFA, MSANTD1, MSH3, MSL1, MT-ATP6, MT-ND1, MT-ND5, MTA3, MTCL1, MTCL2, MTDH, MTHFD2L, MTMR1, MTMR10, MTMR3, MTO1, MTR, MTREX, MTRF1, MTSS1, MTUS1, MVB12B, MVP, MYCBP2, MYH11, MYH9, MYO10, MYO19, MYO1A, MYO5A, MYO9A, MYOCD, MYOF, MYT1L, N4BP1, N4BP2L2, NAA16, NAA25, NAA35, NAALADL2, NAB1, NALCN, NAP1L4, NAPB, NAPG, NARS2, NAV2, NAV3, NBAS, NBEA, NBEAL1, NCEH1, NCKAP1, NCKAP5, NCOA1, NCOA2, NCOA3, NCOA6, NCOR1, NCOR2, NDFIP1, NDST3, NDUFA10, NDUFB2, NDUFS1, NEBL, NECTIN3, NEDD1, NEIL3, NEK1, NEK11, NEK4, NEK7, NEK9, NELL2, NEMF, NF1, NF2, NFAT5, NFATC2, NFATC3, NFIB, NFX1, NFYB, NHLRC2, NHS, NID2, NIPBL, NIPSNAP2, NIPSNAP3A, NKAP, NLGN4X, NLK, NMD3, NME7, NMNAT1, NMT1, NNT, NOL10, NOL4, NOLC1, NOM1, NOP14, NOP58, NOPCHAP1, NOSTRIN, NOX4, NPAS3, NPAT, NPEPPS, NPHP1, NPHP4, NPLOC4, NR1D2, NR1H4, NR3C2, NRDC, NRG1, NRIP1, NRXN1, NSD1, NSD2, NSD3, NSUN6, NTRK2, NUCB1, NUCB2, NUDC, NUMB, NUP133, NUP153, NUP155, NUP205, NUP35, NUP43, NUP50, NUP54, NUP98, OAT, OBSL1, ODAD2, ODR4, OGA, OGG1, OMA1, OPHN1, OPTN, ORC4, ORC5, OSBPL1A, OSBPL9, OTUD7B, OTULIN, OXCT1, OXNAD1, P4HB, PACSIN2, PAFAH1B2, PAIP2, PAK2, PAK3, PALB2, PALLD, PAN3, PANK2, PANK3, PAPOLA, PAPPA, PAPSS1, PAPSS2, PARD3, PARD3B, PARG, PARN, PARP12, PARP2, PARP4, PARP8, PATJ, PATL1, PBX1, PBX3, PCCA, PCDH7, PCED1B, PCF11, PCLO, PCM1, PCMTD1, PCNT, PCNX1, PCNX2, PCNX4, PCSK2, PCSK5, PDCD11, PDCD4, PDCD6IP, PDE10A, PDE1C, PDE3A, PDE3B, PDE4B, PDE4D, PDE5A, PDE7B, PDE8A, PDGFD, PDHX, PDIA4, PDIA5, PDK1, PDLIM5, PDS5A, PDS5B, PDSS2, PDXK, PEAK1, PER2, PER3, PEX1, PEX3, PEX6, PFKFB4, PGAP1, PGAP3, PGPEP1, PHACTR2, PHACTR4, PHC3, PHF12, PHF14, PHF20, PHF20L1, PHF21B, PHF7, PHF8, PHIP, PHKB, PHLDB2, PHLPP2, PHYH, PI4KA, PIAS1, PIAS2, PICALM, PIEZO2, PIGN, PIK3C2A, PIK3C3, PIK3CA, PIKFYVE, PILRB, PIP4K2A, PIP4K2B, PIP5K1C, PITRM1, PKD2, PKHD1L1, PKN1, PKN2, PLA2G4A, PLCB4, PLCD4, PLCE1, PLCL2, PLEKHA5, PLEKHH2, PLEKHM1, PLEKHM2, PLOD2, PLPBP, PLXNA2, PLXNC1, PMM2, PMPCB, PMS1, PNISR, PNN, PNPT1, POC1B, POF1B, POGZ, POLB, POLD1, POLI, POLK, POLR2A, POLR3C, POLR3GL, POU2F1, POU2F2, PPA2, PPARG, PPARGC1A, PPFIA1, PPFIBP1, PPFIBP2, PPHLN1, PPIG, PPIL2, PPIL3, PPIL4, PPM1B, PPM1D, PPP1CB, PPP1R13B, PPP1R21, PPP2CA, PPP2CB, PPP2R1B, PPP2R2B, PPP2R2D, PPP2R5A, PPP2R5C, PPP3CA, PPP3CC, PPP4R1, PPP4R3A, PPP6R1, PPP6R2, PPP6R3, PPWD1, PRDM2, PRDM4, PRDM5, PRELID2, PREX1, PREX2, PRIMPOL, PRKAA1, PRKAG2, PRKAR1B, PRKCA, PRKCE, PRKD1, PRKD3, PRKDC, PRKG1, PRMT2, PRMT3, PRMT5, PROX1, PRPF40A, PRPSAP2, PRRC2B, PRRC2C, PRRG1, PRTFDC1, PRUNE1, PRUNE2, PSD3, PSEN1, PSMA7, PSMB1, PSMB5, PSMD14, PSMD5, PSME3IP1, PSME4, PTBP2, PTBP3, PTGES3, PTGR1, PTK2, PTN, PTP4A2, PTPDC1, PTPN12, PTPN13, PTPN22, PTPN4, PTPN9, PTPRA, PTPRG, PTPRM, PUM1, PUM2, PUS7, PUS7L, PWWP2A, PXYLP1, QDPR, QKI, QSER1, QTMAN, R3HDM1, R3HDM2, RAB11FIP1, RAB1A, RAB23, RAB27A, RAB2A, RAB3GAP2, RAB3IP, RAB4A, RAB6A, RAB7A, RABEP1, RABGAP1, RAD18, RAD23B, RAD51C, RAD54L2, RALBP1, RALGAPB, RALGPS2, RALYL, RANBP17, RANBP2, RANBP9, RANGAP1, RAPGEF1, RAPGEF2, RAPGEF4, RAPGEF5, RARS1, RASA1, RASA2, RASAL2, RASSF8, RBBP8, RBL2, RBM23, RBM25, RBM26, RBM33, RBM39, RBM41, RBM47, RBM5, RBM6, RBMS3, RBPMS, RC3H1, RC3H2, RCAN3, RCL1, RDH11, RDX, REEP1, RELCH, RELL1, REPS1, REPS2, RERE, REV1, REV3L, REXO4, RFC1, RFC2, RGL3, RGS22, RGS5, RHBDD1, RHOBTB3, RHOT1, RIC3, RIC8B, RICTOR, RILPL1, RIMBP2, RIMS1, RIMS2, RIOK3, RIPK1, RIT1, RLF, RMDN1, RMDN2, RMDN3, RNF10, RNF13, RNF130, RNF138, RNF144A, RNF145, RNF149, RNF168, RNF169, RNF170, RNF180, RNF19A, RNF19B, RNF216, RNF217, RNF34, RNF38, RNF4, RNGTT, RO60, ROBO1, ROBO2, ROCK1, ROCK2, RPAP2, RPE, RPH3AL, RPRD1A, RPRD1B, RPRD2, RPS6KC1, RREB1, RRP36, RSBN1L, RSF1, RSL1D1, RSRC1, RSRC2, RTN4, RUFY2, RUNX1T1, RYK, RYR2, SACS, SAFB, SAFB2, SAMD3, SAMD4A, SANBR, SAP130, SAR1A, SATB1, SATB2, SAV1, SBDS, SBF2, SBNO1, SBNO2, SCAF8, SCAMP1, SCAP, SCAPER, SCARB1, SCARF1, SCCPDH, SCFD1, SCFD2, SCG2, SCLT1, SCMH1, SCN7A, SCN8A, SCNM1, SCYL2, SDCCAG8, SDF4, SEC11A, SEC22A, SEC23B, SEC23IP, SEC24A, SEC24B, SEC31A, SEC62, SEC63, SELENOI, SEMA3C, SEMA4B, SENP1, SENP2, SENP6, SEPSECS, SERGEF, SERPINB1, SERPINE2, SETBP1, SETD2, SETD3, SETD5, SETD7, SETDB2, SEZ6L2, SF3B3, SFI1, SFMBT2, SFRP4, SGCE, SGMS1, SGPL1, SH2D4A, SH3D19, SH3GLB1, SH3PXD2A, SH3RF1, SH3RF3, SHF, SHKBP1, SHOC2, SHPRH, SIMC1, SIN3A, SIPA1L1, SIPA1L2, SIPA1L3, SIRT1, SIRT5, SKA3, SKAP2, SKIL, SLAIN1, SLAIN2, SLC11A2, SLC12A2, SLC14A2, SLC15A4, SLC16A10, SLC16A9, SLC18A2, SLC1A4, SLC20A2, SLC22A3, SLC25A13, SLC25A16, SLC25A24, SLC25A26, SLC25A43, SLC2A13, SLC30A6, SLC30A7, SLC31A1, SLC33A1, SLC35F5, SLC37A3, SLC38A1, SLC38A10, SLC38A11, SLC38A7, SLC38A9, SLC39A10, SLC39A8, SLC43A1, SLC45A4, SLC4A1AP, SLC4A4, SLC4A7, SLC4A8, SLC60A2, SLC8A1, SLC8B1, SLC9A1, SLC9A7, SLC9A9, SLC9D1, SLCO2A1, SLCO5A1, SLF1, SLF2, SLIT2, SLK, SLTM, SLX4IP, SMAD2, SMAD4, SMAD5, SMARCA2, SMARCA4, SMARCA5, SMARCC1, SMARCC2, SMARCD1, SMC1A, SMG1, SMO, SMYD3, SNAP91, SND1, SNRK, SNRNP48, SNTG1, SNX1, SNX11, SNX13, SNX14, SNX25, SNX27, SNX5, SNX6, SNX7, SOAT1, SOBP, SOCS7, SORBS1, SORBS2, SORCS1, SOS1, SOS2, SOX13, SOX6, SP100, SP140L, SPAG16, SPAG9, SPAST, SPATA13, SPATA6, SPATA6L, SPATA7, SPATS2, SPEN, SPG11, SPG21, SPG7, SPICE1, SPIDR, SPPL2A, SPPL3, SQLE, SRBD1, SREBF2, SRP72, SRPK1, SRPK2, SRRM1, SRSF4, SSBP2, SSH2, ST18, ST3GAL5, ST3GAL6, STAC, STAG1, STAG2, STAM, STAM2, STAMBPL1, STARD10, STARD3NL, STAT3, STAU2, STK3, STK33, STK38, STK39, STK40, STPG2, STRN, STRN3, STT3B, STX12, STX17, STX1A, STX6, STXBP3, STXBP4, STXBP5, STYXL1, SUCLG2, SUCO, SUMF1, SUPT16H, SUPT3H, SUSD6, SWAP70, SWT1, SYAP1, SYNCRIP, SYNE1, SYNE2, SYNJ1, SYPL1, SYT1, SYT14, SYT9, SYTL2, SYTL5, TAB2, TADA2A, TAF12, TAF2, TAMM41, TANC1, TANC2, TANGO6, TANK, TAOK1, TARS2, TARS3, TASOR, TASOR2, TASP1, TAX1BP1, TBC1D1, TBC1D12, TBC1D14, TBC1D22A, TBC1D23, TBC1D2B, TBC1D30, TBC1D31, TBC1D32, TBC1D4, TBCD, TBCE, TBCEL, TBCK, TBK1, TBPL1, TBX20, TCEANC, TCERG1L, TCF12, TCF4, TCTN1, TDRD3, TEAD1, TENM3, TENT2, TERF2, TESK2, TET1, TEX10, TEX2, TEX9, TFB2M, TFDP2, TGFBR1, TGFBR2, TGFBR3, TH, THADA, TIA1, TIMELESS, TIMM23, TIMM23B, TIMMDC1, TIPARP, TJP1, TLE4, TLK1, TM7SF3, TM9SF3, TMCC1, TMED2, TMEM106B, TMEM109, TMEM116, TMEM120B, TMEM128, TMEM131, TMEM138, TMEM161B, TMEM165, TMEM181, TMEM192, TMEM209, TMEM232, TMEM245, TMEM268, TMEM38A, TMEM38B, TMEM41B, TMEM45A, TMEM50A, TMEM59, TMEM67, TMEM71, TMLHE, TMOD2, TMOD3, TMTC1, TMTC2, TMTC3, TNFRSF1A, TNFRSF21, TNIK, TNKS2, TNPO1, TNPO3, TNRC6B, TNRC6C, TNXB, TOGARAM1, TOP1, TP53BP1, TP53BP2, TPCN1, TPP2, TPST1, TRA2B, TRAF5, TRAM1, TRANK1, TRAPPC10, TRAPPC12, TRAPPC6B, TRAPPC8, TRAPPC9, TRDMT1, TRIM2, TRIM24, TRIM33, TRIM35, TRIM36, TRIM37, TRIM69, TRIM9, TRIO, TRIP11, TRIP12, TRIP4, TRMT10B, TRMT2B, TRNAU1AP, TRNT1, TRPC1, TRPM7, TRPS1, TRRAP, TSG101, TSGA10, TSN, TSPAN12, TSPAN15, TTBK2, TTC1, TTC13, TTC28, TTC39C, TTC7A, TTC7B, TTC8, TTL, TTLL1, TTLL11, TTLL5, TTLL7, TUBGCP3, TUBGCP4, TUBGCP5, TULP4, TUSC3, TUT4, TXLNG, TXNDC16, TXNL4B, TXNRD3, TYW1B, UACA, UBA2, UBAC2, UBAP2, UBAP2L, UBB, UBE2D2, UBE2G1, UBE2K, UBE2Q2, UBE2R2, UBE2V2, UBE3A, UBE3B, UBE3C, UBE3D, UBE4B, UBN2, UBP1, UBQLN1, UBR2, UBR3, UBR4, UBR5, UBXN2A, UBXN4, UBXN7, UCK2, UGGT1, UGGT2, UGP2, UHRF2, UIMC1, UMPS, UNC13B, UNC79, UPF2, URI1, USP1, USP10, USP13, USP14, USP25, USP3, USP31, USP33, USP34, USP4, USP45, USP48, USP53, USP54, USP6NL, USP7, USP9Y, UTP18, UTP4, UTRN, UTY, UXS1, VAMP3, VAPA, VAPB, VAT1L, VCAN, VDAC2, VDAC3, VEZT, VMP1, VPS13A, VPS13B, VPS13C, VPS13D, VPS35, VPS35L, VPS50, VPS53, VPS54, VRK1, VWA3A, VWA8, VXN, WAC, WAPL, WASHC3, WDFY3, WDR1, WDR17, WDR20, WDR33, WDR37, WDR41, WDR59, WDR7, WDR83, WHRN, WNK1, WRN, WWC3, XKR9, XPA, XPNPEP3, XPO1, XPO5, XPO6, XPR1, XRCC5, XRN1, XRN2, XYLT1, YAF2, YEATS2, YES1, YIPF4, YIPF7, YME1L1, YPEL1, YPEL2, YTHDC2, YWHAE, YY1AP1, ZBTB11, ZBTB35, ZBTB40, ZBTB46, ZC3H13, ZC3H14, ZC3H18, ZC3H6, ZC3H7A, ZC3H7B, ZC3HAV1, ZC3HC1, ZCCHC14, ZCCHC17, ZCCHC2, ZCCHC4, ZCCHC7, ZCRB1, ZDBF2, ZDHHC20, ZDHHC21, ZEB1, ZFAND4, ZFAND6, ZFAT, ZFC3H1, ZFHX4, ZFPM2, ZFR, ZFX, ZFY, ZFYVE16, ZFYVE26, ZGRF1, ZHX3, ZKSCAN1, ZMPSTE24, ZMYM2, ZMYM4, ZMYM5, ZMYND11, ZMYND8, ZNF124, ZNF133, ZNF148, ZNF160, ZNF207, ZNF208, ZNF215, ZNF236, ZNF248, ZNF254, ZNF277, ZNF292, ZNF3, ZNF335, ZNF362, ZNF420, ZNF423, ZNF426, ZNF430, ZNF451, ZNF462, ZNF483, ZNF493, ZNF510, ZNF514, ZNF518A, ZNF532, ZNF562, ZNF568, ZNF585B, ZNF586, ZNF587, ZNF608, ZNF609, ZNF638, ZNF652, ZNF680, ZNF701, ZNF714, ZNF730, ZNF737, ZNF766, ZNF800, ZNF81, ZNF823, ZNF827, ZNF841, ZNF880, ZNF91, ZNRF2, ZRANB1, ZSWIM4, ZSWIM5, ZSWIM6, ZWILCH, ZZEF1
Column: Table_1.xlsx-Sheet1-source_gene_name
Caption: used for qPCR were synthesized at Sango Biotech (Shanghai, China) and are listed in **Supplementary Table 6**  CircRNAs on all the chromosome  Click here for additional data file

Genes (7): EPAS1, FGFR1, KRAS, MAX, NF1, SDHB, VHL
Column: Table_3.xlsx-Sheet1-Gene_refGene
Caption: The information of the 16 PCC peripheral blood  Click here for additional data file

Paper: PMC7052364
